Paper: PMC8476258
Gene lists read by software from the paper's tables and supplementary files (Rummagene). Names were converted to human gene symbols, whatever the organism studied; row order is not kept.

Column: BMRI2021-5517364.nxml--Gene
Caption: LD block was analyzed by using SNPStats software. The analysis results are shown in **Table 9**  Results of haplotype unconditional logistic regression analysis of 8 genes in LD block in the LEP signaling pathwayLEPAGJAK1CPPARGC1ATPRKAA1PRKAA2PRKAB2PRKAG2PRKAG3
Genes (9): JAK1 LEP PPARGC1A PRKAA1 PRKAA2 PRKAB2 PRKAG2 PRKAG3 TBXT
